Source: Rummagene, which extracts columns of genes from supplementary tables. Genes are given as human symbols even where the study used another organism, and not in the table's order.

Genes (19): MCM7 RASA3 ISG20L2 DTL CLU PAICS CCNB1 FHDC1 CHEK2 MCM2 MCM6 CBX2 BCL11B HMGCS2 PLCE1 MYO1B MSH2 PPAT MCM4
Column: oncotarget-06-34389.nxml--Gene_symbol
Caption: To identify genes induced by L**1**  Intestinal stem cell signature genes whose levels are upregulated in Ls174T cells stably overexpressing L1 as compared to empty vector-transfected cellsHMGCS2CLUPLCE1ISG20L2MCM2MCM4BCL11BPPATFHDC1PAICSCBX2MCM6MCM7RASA3CHEK2MSH2DTLMYO1BCCNB1

Paper: PMC4741460
